Paper: PMC11663762 (part 2 of 2)
Gene lists read by software from the paper's tables and supplementary files (Rummagene). Names were converted to human gene symbols, whatever the organism studied; row order is not kept.

Column: mmc4.xlsx-Sheet1-Unnamed_1
Genes (1124): A2M, ABCA9, ABCB1, ABCB11, ABCB5, ABCG1, ABI3BP, ABO, ACAP1, ACE, ACER3, ACOXL, ACSM2A, ACSM2B, ACSM3, ADAM12, ADAM22, ADAM23, ADAM28, ADAMTS12, ADAMTS14, ADAMTS16, ADAMTS17, ADAMTS2, ADAMTS5, ADAMTSL4, ADAP2, ADARB2, ADD3, ADGRB3, ADGRD2, ADGRE2, ADGRE3, ADGRF5, ADGRL4, AFAP1L1, AFM, AGXT, AHNAK, AHSG, AKAP12, AKNA, AKR1C1, AKR1C2, AKR1C8, ALAS2, ALB, ALDH1A2, ALDH1L1, ALDOB, ALK, ALOX5, ALX4, AMBP, ANGPT2, ANGPT4, ANK1, ANK2, ANKRD29, ANKRD44, ANKS1B, ANKUB1, ANO2, ANXA1, ANXA11, ANXA4, AP2A2, APBA2, APOA1, APOA2, APOB, APOBEC3G, APOC1, APOC3, APOE, APOLD1, AREG, ARHGAP11B, ARHGAP22, ARHGAP25, ARHGAP31, ARHGEF3, ARHGEF38, ARHGEF6, ARL15, ASAP1, ASB2, ASGR1, ASIC2, ASS1, ATP11A, ATP2A3, ATP8A2, ATP8B1, ATRN, ATRNL1, B2M, B3GNT6, B4GALNT3, BAAT, BACE2, BAIAP2L1, BARX2, BASP1, BCL11B, BCL2, BIRC3, BMP5, BMP6, BMP7, BMPER, BMPR2, BMX, BNC1, BNC2, BNIP3L, BRCA2, BTNL8, BTNL9, BUB1B, C10orf53, C17orf100, C19orf81, C1QA, C1QTNF1, C22orf31, C3, C3AR1, C5, C5orf52, C8orf74, CA5A, CABLES1, CACNA1A, CACNA1B, CACNA1C, CACNA2D3, CACNB1, CACNB2, CADM2, CADPS, CALCRL, CALN1, CAMK4, CARD11, CASP14, CASP8, CASP9, CASR, CATSPERB, CAV1, CAV3, CAVIN2, CBLB, CBR1, CCDC102B, CCDC141, CCDC3, CCDC39, CCDC88A, CCDC88C, CCHCR1, CCL2, CCL20, CCL22, CCL3, CCL4, CCL4L2, CCN4, CCNB1, CCND2, CCND3, CCSER1, CD160, CD163, CD163L1, CD180, CD2, CD200R1, CD247, CD300LF, CD36, CD3D, CD4, CD5, CD5L, CD6, CD69, CD7, CD74, CD80, CD83, CD86, CD96, CDC42SE2, CDH1, CDH12, CDH13, CDH15, CDH18, CDH19, CDHR1, CDKN1C, CELF4, CEP112, CES1, CFAP100, CFAP251, CFAP54, CFH, CFP, CFTR, CHI3L1, CHRM3, CHRNA1, CHRND, CHST8, CHST9, CIB2, CIITA, CLCA4, CLDN11, CLEC12A, CLEC1B, CLEC2B, CLEC2D, CLEC4E, CLEC4F, CLEC4G, CLEC4M, CLEC9A, CLGN, CLIC6, CLIP2, CLNK, CLPTM1L, CLSPN, CLSTN2, CLU, CLVS1, CMKLR1, CNBD1, CNMD, CNTN5, CNTNAP2, COL11A2, COL12A1, COL1A1, COL1A2, COL25A1, COL3A1, COL4A2, COL5A1, COL6A3, CP, CPAMD8, CPLX4, CPS1, CR1, CRACD, CRACR2A, CREB3L1, CRHBP, CRISPLD1, CRISPLD2, CRTAM, CRYBB1, CSF3R, CSGALNACT1, CSMD1, CSMD3, CTNND2, CTSC, CTSS, CTTNBP2NL, CUBN, CUX2, CXCL17, CXCL8, CXCR4, CYGB, CYP2A6, CYP2A7, CYP2B6, CYP2C8, CYP2C9, CYP2D7, CYP2E1, CYP3A4, CYP3A5, CYSLTR1, CYSLTR2, CYTIP, CYYR1, DAGLA, DAPK2, DCC, DCDC2, DCN, DDTL, DGKA, DGKG, DHH, DIAPH3, DISP2, DLGAP2, DMXL2, DNAH17, DNAH3, DNAH9, DNAI2, DNASE1L3, DOC2B, DOCK11, DOCK2, DOCK9, DOK5, DPP6, DRAM1, DSC3, DSCAML1, DSG3, DST, DTHD1, DUOX2, DUSP1, DYNC1I1, EBF1, EBNA1BP2, EDN1, EDNRB, EFCC1, EFNA5, EFNB2, EFR3B, EGFL7, EGFLAM, EGR1, ELF3, ELN, EMB, EMCN, EML1, EMP1, ENDOU, ENG, ENPEP, ENPP2, ENTREP1, EOMES, EPB41L1, EPB41L2, EPB41L4A, EPHA3, EPHA4, EPHA6, EPSTI1, ERC2, ERG, ERICH2, ETNPPL, ETS1, EVPL, EXOC6, EYS, EZR, F3, F5, F8, FA2H, FADS1, FAM117B, FAM124B, FAM241A, FAR2, FAT1, FBXL7, FBXO39, FCAMR, FCHO1, FCHSD2, FCN1, FCN2, FCN3, FCRL1, FCRL3, FCRL4, FCRL5, FGA, FGB, FGF12, FGF2, FGG, FGL2, FHOD3, FILIP1L, FKBP5, FLT1, FLT3, FLT4, FMN1, FMN2, FMNL2, FMO5, FN1, FOLR3, FOS, FOSL1, FOXC1, FOXRED2, FRAS1, FTCD, FTH1, FUT8, GABBR2, GABRA4, GABRB2, GABRG3, GABRP, GADD45A, GALNT13, GALNT18, GALNT8, GALNT9, GALP, GARIN1B, GATA2, GATM, GBP1, GBP5, GBX1, GCSAML, GFRA2, GFRAL, GGT5, GHR, GIMAP8, GLCCI1, GLRA2, GLYCTK, GNA14, GNAL, GNG7, GNLY, GP2, GPHN, GPM6A, GPR17, GPR171, GPR65, GPR78, GPX7, GRAMD1B, GRAP2, GRAPL, GRIA4, GRID2, GRIK4, GRK3, GRM7, GRM8, GSE1, GTF2IRD1, GUCY1A2, GULP1, GYPC, GZMA, GZMH, HAL, HAMP, HAND2, HAS1, HAS2, HECW2, HEG1, HERC1, HES1, HEYL, HGF, HGFAC, HIP1, HK1, HKDC1, HLA-B, HLA-DPA1, HLA-DPB1, HLA-DQA1, HLA-DQB1, HLA-DRA, HLA-DRB1, HMCN1, HP, HPD, HRG, HS6ST2, HS6ST3, HSD17B2, HSF2BP, HSP90AA1, HSP90B1, HSPA1A, HSPA1B, HSPG2, HTR2C, HTRA3, HUNK, ICAM4, ICOS, ID2, IFI16, IFI44, IGF1, IGF1R, IGF2BP2, IGF2BP3, IGFBP1, IGFBP2, IGSF21, IKZF1, IKZF3, IL12RB2, IL13RA2, IL15, IL18RAP, IL21, IL23R, IL2RB, IL7, IL7R, INPP4B, INSR, IPCEF1, IRAG2, IRAK3, IRF4, IRGM, ISLR2, ITGA4, ITGA6, ITGA8, ITGAL, ITGAM, ITGAX, ITGB4, ITGBL1, ITIH3, ITK, ITPKB, ITPKC, ITPRIP, IZUMO1, JAK2, JAK3, JCAD, JCHAIN, KAZN, KCNAB1, KCND2, KCNE1, KCNE3, KCNH7, KCNH8, KCNIP4, KCNJ15, KCNK2, KCNMA1, KCNMB4, KCNN2, KCNN4, KCTD19, KCTD8, KDF1, KDM4D, KDR, KHDRBS2, KIAA1143, KIF26B, KIR3DL2, KIRREL3, KLF4, KLHL4, KLHL6, KLRC1, KLRF1, KMO, KRT19, KRT23, KRT7, KRTAP5-10, LAMA2, LAMA3, LAMB1, LAMC3, LCN2, LDB2, LDLRAD1, LEF1, LENG8, LEPR, LGI3, LGMN, LIFR, LILRA6, LILRB1, LILRB2, LILRB3, LILRB5, LINGO1, LIPH, LONRF3, LPA, LPCAT2, LRP1B, LRRC4C, LRRC74A, LRTM3, MACC1, MAF, MAGEB3, MAL, MALL, MAP1LC3C, MAP3K6, MAP3K8, MARCHF3, MARCO, MARK1, MAST1, MAT1A, MCU, ME1, MECOM, MEF2C, MEGF11, MEIOB, MELK, MERTK, MESP2, METRNL, MGAT4C, MIDN, MIS18BP1, MITF, MKI67, MLIP, MMP7, MMRN1, MPEG1, MRC1, MRO, MROH5, MS4A6E, MT2A, MTCL1, MUC5B, MUC6, MUCL3, MYB, MYBL1, MYCL, MYL3, MYO1E, MYO1H, MYO5A, MYRF, MYRIP, NAV1, NBL1, NCAM1, NCEH1, NCOA7, NCR1, NCR3, NDRG1, NDST3, NEBL, NEDD4L, NEK10, NELL2, NETO1, NEXMIF, NFAM1, NFASC, NFATC2, NFKBIA, NHSL2, NIBAN1, NKAIN3, NKG7, NLGN1, NLRC5, NLRP12, NLRP2, NLRP3, NMNAT2, NNMT, NOS3, NOTCH4, NPAS1, NPIPB15, NR4A1, NR4A2, NR4A3, NRCAM, NRP2, NRXN1, NSUN6, NSUN7, NTNG1, NTNG2, NUDT10, NUP210L, NYNRIN, ODF1, OLFML3, OPCML, ORM1, OSBPL7, P2RX1, P2RY10, P4HA3, PACS1, PADI4, PAG1, PAK3, PALD1, PAMR1, PAPPA, PAPPA2, PARM1, PARP15, PARP8, PCDH15, PCDH17, PCDH9, PCK1, PCSK5, PDE10A, PDE2A, PDE3B, PDE4B, PDE4D, PDE7B, PDGFD, PDK4, PDZD2, PDZRN4, PEAK1, PEBP1, PECAM1, PFKP, PGM5, PHACTR1, PHF24, PIEZO2, PIK3R5, PIN4, PINLYP, PIP4K2A, PITPNC1, PKD1L2, PKHD1, PKHD1L1, PLA2G2A, PLA2G5, PLA2G7, PLAT, PLB1, PLCB1, PLD1, PLD5, PLEKHG1, PLPP1, PLXDC2, PLXNA4, PLXNC1, PMEPA1, POF1B, POSTN, POU2F2, POU5F1, PPFIA4, PPFIBP1, PPM1E, PPP1R14C, PPP1R16B, PPP4R4, PRCP, PRDM1, PREX2, PRICKLE1, PRICKLE2, PRKCB, PRKCQ, PRR16, PRRX2, PRSS23, PRSS3, PRSS38, PRSS51, PRSS54, PSG6, PSG7, PSMA8, PTCHD4, PTGDR, PTGER2, PTGER4, PTGIS, PTGS1, PTH1R, PTH2R, PTPN22, PTPRB, PTPRC, PTPRG, PTPRM, PTPRO, PTPRQ, PTPRT, PVALB, PXDN, PYHIN1, RAB11FIP1, RAB20, RAB23, RAB31, RAB3C, RALYL, RAMP3, RANBP3L, RARB, RARRES1, RASA3, RASEF, RASGRF1, RASGRP1, RASSF2, RASSF9, RBFOX1, RBL1, RBMS3, RBP4, RCN3, RELN, RESF1, RGS16, RGS2, RGS22, RGS6, RGS7, RHEBL1, RHEX, RHOB, RHOH, RHOJ, RIMKLB, RIPOR2, RNASET2, RND3, RNF144B, RNF212B, RNF213, RNFT2, ROBO1, ROBO2, ROR1, RPGR, RSPO3, RUNX1, RUNX1T1, RUNX2, RUNX3, RYR2, RYR3, S1PR5, SAA1, SAA4, SAMD3, SAMD9, SAMD9L, SAMSN1, SASH1, SAT1, SCD5, SCIMP, SCML4, SCN4A, SCNN1G, SDC3, SDK1, SDK2, SDS, SEC14L1, SELENOM, SELL, SELP, SEMA3B, SEMA3C, SEMA4D, SEMA6D, SEPTIN9, SERPINA1, SERPINB1, SERPINB2, SERPINE1, SFTA2, SGCD, SGIP1, SGMS2, SH2D2A, SH3BP5, SH3RF3, SHISA9, SIGLEC1, SIGLECL1, SIRPG, SIRT4, SKAP1, SLA, SLAMF1, SLAMF6, SLC11A1, SLC12A2, SLC1A3, SLC1A7, SLC22A25, SLC24A3, SLC25A12, SLC26A5, SLC26A7, SLC26A9, SLC27A2, SLC27A6, SLC2A3, SLC30A4-AS1, SLC35F2, SLC35F3, SLC38A1, SLC38A4, SLC38A5, SLC44A2, SLC44A5, SLC45A4, SLC4A1, SLC4A4, SLC52A3, SLC5A1, SLC5A2, SLC6A15, SLC6A18, SLC6A19, SLC6A20, SLC6A4, SLC6A5, SLC6A9, SLC7A2, SLCO1B1, SLCO2A1, SLFN12L, SLIT3, SMAD6, SMIM31, SMOC2, SNCAIP, SNED1, SNTB2, SNTG1, SNTG2, SNX31, SNX8, SORL1, SOX7, SP140, SPC25, SPIC, SPINK1, SPIRE2, SPMIP6, SPMIP7, SPTA1, SPTBN4, SRPX, SRRM3, SRRM4, SRSF2, ST14, ST18, ST6GAL1, ST6GALNAC3, ST8SIA6, STAB1, STAB2, STAC, STARD9, STC1, STK17A, STK39, STPG4, STXBP6, SULF1, SULT1C2, SULT2A1, SULT2B1, SVEP1, SYN3, SYNC, SYNE1, SYT1, SYT6, SYTL2, SYTL3, TANC1, TBC1D10C, TBXAS1, TCEANC2, TCF24, TCF4, TECRL, TEK, TENM2, TENM4, TERT, TESPA1, TEX15, TF, TFCP2L1, TFEC, TGFBR3, TGM7, THAP2, THBS1, THEMIS, THEMIS2, THSD4, TIGD2, TIMP1, TIMP3, TLL1, TLL2, TM4SF1, TM4SF4, TMBIM6, TMC1, TMC5, TMC8, TMCC3, TMEM163, TMEM186, TMEM233, TMEM35A, TMEM44, TMEM52B, TMT1A, TMTC1, TMTC2, TNC, TNFAIP8, TNFRSF11A, TNFRSF18, TNNI2, TNNT1, TOP2A, TOX2, TPK1, TPRG1, TPST1, TPT1, TRABD2A, TRPC4, TRPC7, TRPM3, TSPAN5, TSPEAR, TTC39A, TTN, TTR, TUBA1A, TXK, TXNIP, TYMP, TYR, UAP1L1, UBE2D2, UGT2B7, UNC5D, UPP2, VAV3, VCAM1, VCAN, VIPR1, VNN1, VRTN, VSIG4, VSTM2L, VWF, WARS1, WDFY4, WDR72, WNK2, WNT7B, WNT9A, WSCD1, WT1, WWC1, WWTR1, XDH, XG, YES1, ZBP1, ZC3H13, ZEB2, ZFP36L2, ZFYVE16, ZIK1, ZNF117, ZNF257, ZNF331, ZNF365, ZNF385C, ZNF536, ZNF560, ZNF831, ZNF85

Column: mmc5.pdf-8-Unnamed_1; mmc5.pdf-9-Gene_name
Genes (10): AHNAK, EDEM2, LHCGR, MYEOV, NF1, PDE8B, PPP2R5A, SH3PXD2B, TMEM132C, TSC22D1

Column: mmc5.pdf-11-Gene_name
Genes (8): AHNAK, EDEM2, MYEOV, NF1, PDE8B, PPP2R5A, SH3PXD2B, TSC22D1
